Paper: PMC9179637
Gene lists read by software from the paper's tables and supplementary files (Rummagene). Names were converted to human gene symbols, whatever the organism studied; row order is not kept.

Column: cancers-14-02805.nxml--Unnamed_0
Caption: 18 genes show activities relevant to oncogenesis and 7 genes with unknown tumorigenic roles (**Table 4**)  Oncogenic role of the Sig27var25 component genesHAGHLLCN12DCST2VGFRGS11PRR7LINC01089MXD3BIRC5LTC4SFPR3RAB30RIPOR2NOD2PLXNA4TFECPI15ZFHX4LAMP3HDAC9MCTP1KCNN3PCDHB8PCDHGB2PCDHGA5
Genes (8): BIRC5, LCN12, MXD3, NOD2, RAB30, RGS11, VGF, ZFHX4

Column: cancers-14-02805.nxml--Gene
Genes (24): BIRC5, DCST2, FPR3, HAGHL, HDAC9, KCNN3, LAMP3, LCN12, LTC4S, MCTP1, MXD3, NOD2, PCDHB8, PCDHGA5, PCDHGB2, PI15, PLXNA4, PRR7, RAB30, RGS11, RIPOR2, TFEC, VGF, ZFHX4
